Paper: PMC8606409
Source: Rummagene, which extracts columns of genes from supplementary tables. Genes are given as human symbols even where the study used another organism, and not in the table's order.

Column: Table1.XLSX-Sheet1-Gene
Caption: Click here for additional data file
Genes (33): AIM2, CASP1, CASP3, CASP4, CASP5, CASP6, CASP8, CASP9, ELANE, GPX4, GSDMA, GSDMB, GSDMC, GSDMD, GSDME, IL18, IL1B, IL6, NLRC4, NLRP1, NLRP2, NLRP3, NLRP6, NLRP7, NOD1, NOD2, PJVK, PLCG1, PRKACA, PYCARD, SCAF11, TIRAP, TNF
